Paper: PMC7823718
Source: Rummagene, which extracts columns of genes from supplementary tables. Genes are given as human symbols even where the study used another organism, and not in the table's order.

Column: biomedicines-09-00033.nxml--Gene_Symbol
Caption: anti-phospho- serum and glucocorticoid regulated kinase (SGK1), a member of the serine/threonine kinase family (**Table 1**)  Identification of overexpressed genes in KMS-20 cells compared to those in KMS-26 and KMS-28BM cells using the GSE6205 datasetCFHCRIP1GPX1VCX2CCR2PHLDA2SGK1CD52CALML4S100A4COL21A1IFITM2SCN3ABHLHE41SORL1MOXD1EPCAMMESTSLC25A21ARMCX2PLS3NLGN4XRFTN1IFITM1ACTN1TUSC3GAGE3RNASET2THY1PTNCD37HHLA2SLC2A3PLAC1FGFR1KYNUFCRL2NPDC1SGPP1PSTPIP1NLRP2ANXA3IDUASPARCTSPYL5SEMA4ALCP2FMO3TPTEABCC1TNIKSERPINE2BASP1ALOX5APC1orf54
Genes (54): SORL1, SGPP1, SLC25A21, FMO3, ALOX5AP, CD52, SEMA4A, IFITM1, KYNU, ANXA3, TUSC3, SGK1, BASP1, C1orf54, CRIP1, BHLHE41, NLGN4X, COL21A1, ABCC1, S100A4, ACTN1, SERPINE2, TNIK, LCP2, SPARC, PHLDA2, CFH, SLC2A3, CCR2, THY1, MOXD1, PTN, PLS3, SCN3A, FGFR1, NPDC1, RNASET2, NLRP2, CALML4, VCX2, TSPYL5, CD37, FCRL2, RFTN1, IFITM2, IDUA, GPX1, PSTPIP1, TPTE, PLAC1, HHLA2, MEST, ARMCX2, EPCAM
